Paper: PMC9756135
Gene lists read by software from the paper's tables and supplementary files (Rummagene). Names were converted to human gene symbols, whatever the organism studied; row order is not kept.

Column: NIHMS1856908-supplement-FullData.xlsx-TMT_Prot_ML_1-gene_id
Caption: within the lumen of intracellular organelles, including the lysosomal proteins, cathepsin L2 and galactocerebrosidase (**Supplemental File 1**)
Genes (28): ADGRG6, APLP2, APP, ATRN, B4GAT1, CDH1, CDH2, CLSTN1, ERBB3, FLRT3, FRAS1, FRRS1, FURIN, GOLM1, GPRC5C, IRAG2, ITM2B, JAG1, LDLR, MET, NEO1, NRCAM, PCDHB3, PTPRK, ROBO1, SDC1, SDC2, SDC4

Column: NIHMS1856908-supplement-FullData.xlsx-Media_Only_Proteins-gene_id
Caption: within the lumen of intracellular organelles, including the lysosomal proteins, cathepsin L2 and galactocerebrosidase (**Supplemental File 1**)
Genes (147): A1BG, ADGRA3, AGRN, AGT, AMIGO2, ANG, AOC1, APOC3, APOM, ARRB2, BAHCC1, BTD, C19orf33, C1S, C4BPA, CALCOCO2, CASTOR2, CD14, CD58, CFAP100, CFB, CFH, CFI, CLEC3B, CLNS1A, CLSTN3, COL26A1, COL2A1, CP, CPB2, CPN1, CPN2, CSTA, CXCL1, DCBLD1, DKK1, DPP7, DPP8, EDIL3, EFEMP1, ENPP2, EPHA5, F10, F12, FAIM, FAM76B, FAT1, FDX1, FGFR3, FGL1, FLG, FOXG1, FRMPD1, GALNS, GBA3, GCH1, GCNT1, GPX3, HABP2, HAL, HGFAC, HPX, IGFBP1, IGFBP2, IGFBP7, IL27RA, KBTBD2, KBTBD7, KIF21B, KLHL33, KNG1, KRT14, KRT5, KRT6B, KRT6C, KRT72, LAMA5, LECT2, LRG1, MANBA, MASP1, MEP1A, MTG2, NAGA, NCR3LG1, NEGR1, NET1, NME6, NPTX2, NRXN3, NUBP1, NXN, ORM2, PAM, PCSK6, PGC, PI3, PLA2G7, PLTP, PPARD, PPP2R5A, PREPL, PRSS1, PRTG, PZP, QSOX1, RELN, RNASE4, S100A7, SCAND1, SELENOP, SEMA3D, SERPINA3, SERPINA4, SERPINA5, SERPINA6, SERPINA7, SERPIND1, SERPINI1, SESTD1, SGO2, SHARPIN, SLC25A28, SLC39A10, SLPI, SMOC1, SPC25, SPINK1, SPON2, STC2, TFF1, TFPI, TGFBR3, THBS1, THBS4, TNFRSF12A, TNFRSF21, TSC22D1, TSR2, TTR, TUBA4A, TYRO3, VASN, VCAN, VEGFA, VWA1, VWCE
